Paper: PMC10936425
Gene lists read by software from the paper's tables and supplementary files (Rummagene). Names were converted to human gene symbols, whatever the organism studied; row order is not kept.

Column: mbio.03519-23-s0002.docx-0-Phage_specificity
Genes (22): KRT1, KRT10, KRT14, KRT15, KRT16, KRT17, KRT18, KRT19, KRT20, KRT23, KRT24, KRT25, KRT26, KRT27, KRT3, KRT31, KRT32, KRT34, KRT4, KRT5, KRT7, KRT9

Column: mbio.03519-23-s0002.docx-0-Unnamed_6
Genes (6): KRT72, KRT74, KRT79, KRT80, KRT81, KRT82
